Source: Rummagene, which extracts columns of genes from supplementary tables. Genes are given as human symbols even where the study used another organism, and not in the table's order.

Genes (2184): NFAM1, PCDHB14, EMP1, CNGA1, SGCE, PCDHB3, PKNOX2, ACTA1, PLCE1, C11orf96, CYYR1, GPR157, NHLH2, SNTB1, CCR1, ATP8B4, SLA, RAET1L, NLGN4X, PEBP1, ARHGAP9, OLFML2B, NPTX2, C1S, SDS, NCALD, SRPX, KCTD1, B3GALT4, ENTPD3, PRSS3, AKR1B10, LANCL3, CERS3, IGSF10, CNN1, IQGAP2, C1orf21, ARMCX3, ZFYVE28, SCIN, HAVCR2, CRIP2, FBLN7, KRT10, ADGRF5, KLHDC8B, RIC3, CDH19, RGMA, ANGPT1, KCNK6, COBLL1, ELF5, PTCH1, PNLIPRP3, PCDHGB3, FUT2, KCNE4, LNX1, SOCS6, CD33, GSTA1, CTTNBP2NL, FGL2, ITGB7, LRRN4CL, RAI2, CDKL5, ECM2, GSTM5, FBP2, CES1, ANGPTL4, EFHD1, ITPRIPL1, PER3, ABCA6, DEFB103A, POLR2J2, GGT6, UNC13B, TUT7, MAMDC2, AVPR1A, ADAMTS5, GZMB, SSBP2, PITX1, ADAMTS10, HSPB7, IGFBP2, DOC2B, CADPS2, TMPRSS2, PTPN22, SASH1, TPRG1, S100A4, CRISPLD1, ZNF844, S100A16, TAMALIN, NRN1, MAP4K1, EDN2, ATOH8, KCND3, AQP3, ACVRL1, DAAM2, ZNF682, ADH4, GJB2, CAB39L, STARD8, IRF4, LGALS3, METTL25, VCAM1, SPON1, FGD2, ZNF671, KY, PALMD, CLEC4E, ARHGEF26, SCUBE2, ZNF365, KRTDAP, FUT7, PCDHB11, LAD1, TOM1, DEGS2, RERG, TGM1, PTPRC, LAMA2, DIO2, A1BG, EBF2, TOM1L2, CAVIN4, GPSM2, NRROS, C15orf62, FNIP2, ZNF334, ANO2, CD247, TESK2, ROR1, ITGBL1, ANKRD31, MMP3, USH1G, PRG4, SPNS2, ARHGAP20, ANKRD6, SLK, NCOA1, CPE, LILRB1, LYL1, PHYHD1, IL20RA, H1-2, SOX6, PALM, RASGRF2, TSPAN11, APBA1, VPS35L, P2RY1, POSTN, DOCK3, LARGE1, CPA3, CAPN6, TSHZ1, CPEB3, SLC17A9, HMGN5, PELI1, FAM110B, ABCA12, DUOX1, ROBO1, CIITA, NME4, RAPGEFL1, FGFR1, FAM25C, TIE1, TMEM204, CARD6, MEIS1, BBOX1, FAM180A, INKA2, CXCR1, OTOP2, COMP, IL16, FITM1, SPON2, NFE2L2, ZSCAN31, ABCC9, ADAMTS17, PODXL2, CLEC1A, PODN, CTHRC1, SLC9A9, TINCR, DIO3, ZNF185, ZFP3, BCL11B, NCF4, STAR, ADAM33, TRPS1, IPPK, DHCR24, ADA2, ALKAL2, CFH, RCBTB2, BMP4, GIMAP1, CD84, HCFC2, VSIR, SLC47A1, SV2B, RORC, MPV17L, RARRES2, PIK3R5, IL2RA, NINJ2, SHE, WNT4, RNF222, CXADR, RASSF4, DAAM1, SAMD9, BARX2, HIF3A, PCSK2, ADCY2, CEACAM5, SGPP2, MYL2, CYRIA, IL1RN, TRPM6, CCN5, RUNX1T1, GGT5, S1PR1, BTG2, ASAH1, KLHL33, DUSP23, CSF1R, BTK, TNNC2, ZNF506, ZNF14, H2BC12, ELAPOR2, FILIP1, TP53INP1, PRKN, SFTA2, FCGBP, COL28A1, S100A10, HENMT1, SLC51A, SLC1A7, SLITRK5, KRT222, GRB10, KRT13, CSF2RB, REL, CXCR2, CAPN3, MYO1F, CRTAC1, ARMH4, ATG9B, SLC6A17, PRR29, IL34, BST1, MFRP, TAGLN, BOC, KCNK7, BICD2, NEK7, SEMA5A, ITGAM, SNCAIP, NPR3, SLC13A4, BRME1, SPTBN5, CIMAP2, CERS6, PLCD1, XKR6, PROS1, ZFP28, NID2, GOLPH3L, TIMP4, FHL1, TRABD2B, PDK4, TIPE2, COL15A1, MFAP3L, HRNR, MAN1C1, IDO1, CGREF1, ARID5B, EBF1, FAM174B, CNOT6L, FAT4, GPRIN2, CCL17, SHC3, NREP, SLITRK6, PPM1M, ZMAT1, TRIL, CCL3, CYTH4, ANXA6, SERPINB13, PDLIM5, HCST, FBP1, CTSW, CRYAB, DCAF6, AMOT, POU2F3, KRT6B, TENT5B, MYLK, FLRT3, PPL, EMILIN3, IL2RB, RASGRP4, PIP5K1B, CCDC184, CRLF1, COL5A3, KCNG1, ZAP70, SEMA6A, MT1M, SYPL2, PRUNE2, NTRK3, CXCR6, CD163, BMP2, BMERB1, MYLK2, TP53AIP1, TYMP, HBB, CD55, KLF3, COL21A1, ADAMTS4, ITGB3, FCGR1A, FAM20A, PRRX1, PIK3CG, PLA2G4F, ARHGAP30, DSC2, ENPP2, ATP1B1, FRK, CDKN2B, TNIK, MS4A7, CHSY3, ZSWIM5, H4C8, SHROOM4, ZFP14, ZNF83, RBP7, SMAD9, PDGFD, AFF1, FGFR3, CCDC120, TMTC2, RHOJ, ITM2A, PPFIBP2, NOD2, FAXDC2, CD302, ZNF568, SELENOP, CYP2R1, ARSF, LEPR, MTF1, CYP4F12, CDH5, PAX3, ABO, DCHS1, CPEB1, IMPA2, JCHAIN, MYOM1, DSC1, THEMIS, LRRC32, PKN1, ZNF808, EYA2, HLA-DRA, TLR4, ROR2, GMFG, SHF, MOXD1, GBP5, TLR10, A4GALT, FLT4, LHFPL6, APLNR, DIPK1B, KRT15, ZNF135, MRC1, FLI1, TCF4, ELOVL4, ZMYND11, TNFRSF19, PLSCR4, CD96, KLK9, RGL1, ANKRD44, FZD4, PLCXD3, EPHX2, ATP13A4, SARM1, DLGAP1, NKG7, MAN1A1, TFPI, HVCN1, CD28, FSTL4, GAPT, CBR1, NRCAM, TRARG1, LGALSL, BICDL1, ALDH3A1, MEGF9, AEBP1, AP5M1, SLC46A2, RASSF9, PTGDR, CD3G, LUM, PAMR1, EFNA3, WDFY4, LY96, SMPDL3A, GPR55, PHACTR2, KRT78, LMOD1, STX11, STXBP5, MAFB, S100A6, CEACAM1, TMEM119, ZFP30, MYOM2, CKM, SCNN1A, HAAO, LAPTM5, EEIG1, ICOSLG, PNMA8A, MFAP2, EMC10, CCL5, ABCA10, PARM1, FNDC10, FAM13C, CYP3A5, NID1, CLIC3, KANK1, HEYL, RORA, MFSD6, VSNL1, PITX2, GNG7, SLC39A2, TTC9, C14orf132, ANKRD12, IL10, FAM184B, CCR6, ADARB2, EEA1, PIK3AP1, MUC15, TM4SF1, SECISBP2L, CYP11A1, THEM5, ALOX15B, CD5, SMOC2, ST8SIA4, SCN3A, ZEB1, ZNF320, EPHX3, JAM3, HLTF, TRIM2, PLCG2, PRODH, FOXI2, ZNF813, FAR2, GIMAP7, CD34, CHN2, NKAIN1, UPK1A, MARCO, SEMA3E, ZNF469, CALHM5, GREM2, MPP7, BPIFC, HSPA2, PEAK1, NTN1, ZNF423, TNFRSF4, CNKSR2, NCOR2, CD4, PPM1L, CNFN, TMT1A, C5AR1, MYADM, CLEC7A, FABP5, CPXM1, ZNF662, ZBTB7B, THNSL2, CWH43, TIPE3, KRT31, ATP2A3, PRKCB, CYP4B1, ABCA8, ASPN, SPARCL1, ANKRD37, TP53I3, CXCL14, PDE9A, EIF4EBP2, ITGA7, SYT11, SLC44A5, PLCL1, MYCBP2, PGAM2, FUZ, PLPP7, C1orf116, PLPP3, CPVL, KCNMB1, MAST4, COL14A1, ZNF43, LILRA5, DENND2D, CYP4V2, AHNAK2, ZNF585B, ADCY4, PDCD4, FILIP1L, SDC2, MREG, CSPG4, PTPRD, HSD17B11, PALM2AKAP2, VCAN, ZBTB7C, FGFBP1, LFNG, PRXL2A, UNC45B, MAP2K6, PKIB, CAMK2B, SOX10, RPH3AL, HLA-DQA1, PLA2G4A, GPD2, CXCL12, ZFP36, TC2N, SERPINB2, PLEKHG6, SH3RF3, TM7SF2, PAPPA, XK, DUOX2, APOD, A2ML1, SLC27A2, ISLR, RBM3, ID4, COL12A1, FAM149A, MYCN, PIGN, PLAC9, CARNS1, GUCY2C, SESN1, STK32B, IL36R, PINLYP, APOL4, PLA2G4E, G0S2, USP6NL, ZNF470, MGP, MAL, CCSER1, PREX1, MAOB, LRRC26, TTC22, PKIA, ITGAL, TMEM45B, PCDHGB7, TMEM37, TDRD10, LDB3, HNMT, DPT, C1QC, RAB3D, SRGN, KCNE3, PYGM, CASQ1, CALML5, AKR1C2, CAMK1D, CFI, MAP1A, SAMD5, UGT8, ZNF426, PLAAT1, GRIP1, PDE1B, ZNF626, HES5, SPRR2A, MS4A2, KLK13, DENND4C, CAMK1, CD101, PCDHGB6, CBFA2T3, B4GALNT4, NHSL2, JCAD, FNDC5, SORBS1, NBEA, TMSB15B, CD36, RIMS4, CARD11, EVPLL, CD6, PIK3R1, GYS2, SCN1B, SDR9C7, CPT1A, COL8A2, ADIPOQ, ATMIN, CCN4, DUOXA2, TLL1, SPOCK2, AQP7, PLD4, MUCL3, NRTN, JAM2, HLF, RENBP, BTD, AADAT, LRRC17, TEK, WAS, CREB3L1, FAM221A, COL1A1, SUSD4, SMO, WSCD1, ALDH3A2, SLC16A7, SLC16A4, TTC28, BCL2A1, TPPP3, LONRF2, ATP10B, YPEL3, AKR1C3, HLA-DMB, INPP1, MBD5, CACNA1C, HMCN1, TACSTD2, NR2F1, SLITRK4, EPHX1, GATM, GNAO1, GPR34, LMOD3, SNED1, GPD1, GHR, SELPLG, CH25H, TSPAN7, PCDH7, GJA1, HPGD, PTGIS, PCDH17, PRRG4, FOXN3, LAYN, TNXB, KLK10, SLC2A4, DPP6, COL1A2, MGST1, OLFML1, PLIN1, FNTB, HBA2, FOXP3, GPR155, AKR1C1, TLR3, ZHX1, CYP1B1, ADD3, S100A8, NDRG2, FABP3, ENPP4, SFTPD, EPDR1, RYR3, SLCO2A1, TMEM154, ADAP2, B4GALNT3, ZNF677, SRL, UPK1B, LRRC25, PGLYRP4, MGST2, MEDAG, ABLIM2, PLVAP, TCF25, CYBB, KRABD1, SLIT3, COL6A6, KCNJ2, EPHB6, JSRP1, LY6G6C, MRGPRF, IGFBP5, RHOU, EGFLAM, RNF152, STEAP4, DLC1, ARRB1, APBB1, MYH14, SLITRK2, NYNRIN, NOS1, RNASE1, CCDC8, CDH23, ZNF750, FXYD1, CRHBP, GNG11, LPAR5, CD7, GAB2, TNF, CRYBG3, POU2AF1, PLCL2, METTL24, PLAGL1, DES, JAKMIP2, ADIRF, LYPD2, RAB27B, TNFSF8, LILRB5, PCK1, IFNGR1, RAB11FIP1, NUPR1, CHP2, SIGLEC1, ACACB, CACNB4, TAGAP, CD8A, FUT4, KIF5C, INMT, MAGI3, TMEM150C, ZNF300, BARX1, CSTB, SH3BP5, TIMP2, FSBP, RASGEF1B, NOTCH3, SLC25A21, TGFB3, LAMB4, NMU, FRMD4B, LCMT2, KANK3, CD24, WSCD2, ACER1, NHERF1, MYZAP, CCDC85A, MT1G, EPGN, ADAT3, CYBRD1, SLC22A17, PRSS27, PC, PGLYRP3, PRRX2, GCHFR, GBP6, PCSK5, CD37, EEIG2, PEBP4, ARHGAP32, SERPINB8, RARG, LRP3, CALML3, ZNF829, ME3, APCDD1, ZNF625, SYNPO2, CLEC11A, ARMCX2, GSDMC, SYT17, BHMT2, ITM2B, PPP1R3G, IL36RN, ALDH1A1, HK3, TRIM29, ACAT2, GBP2, CA3, IQSEC3, C13orf42, NSG1, FGF2, GAS7, ANK1, AOX1, TRA, MT-ND5, GRAP, MUC21, PLEKHA7, ZNF486, ZNF608, FZD1, FAM3B, MPPED2, LRRK2, LY6D, OLFM1, UPK3B, FBN1, GALNT1, RDH5, ADGRA2, ENTREP1, SLC9A4, TNNT2, ALDH3B2, ELFN1, PRMT6, GALNT15, SOX18, CSTA, CLCA2, LY9, OXER1, COL3A1, ARMCX6, ZNF331, CXCL9, ZBED2, PIK3C2G, FBXO3, PCDHB10, NBEAL1, VSTM4, HLA-DQB2, ANKRD22, GPR78, CDH11, MAP3K8, PBX1, MAPRE2, THRB, ACE, ZBTB16, IGSF11, C1QTNF2, SOBP, SESN3, COL6A2, BSPRY, MAGI1, CNKSR3, XKRX, FHIT, HIBCH, LGALS2, CYP27A1, PRF1, FFAR2, RBM20, DOCK8, KCNQ3, NR5A2, ZNF208, OLFM2, B3GNT8, ALDH2, FAM117B, RPSA2, MAP1LC3A, PLXNA3, DOCK9, PTGDS, NEBL, KLRK1, GSTA4, SASH3, SLC5A1, FRZB, SVEP1, FCGRT, LYNX1, ADPRHL1, CBS, MAML3, ZNF701, BMP7, LMO2, PTGER4, CYB5A, SELE, OVOL1, SLC16A6, ATP1B2, TSPAN32, PARVG, C6orf132, TSPAN18, SCEL, ZNF492, GIMAP4, PDGFRA, CSGALNACT1, ADGRL4, PDE3A, EMILIN2, MYRIP, TRPV3, CYP2C18, PCOLCE2, IQCN, IRAG1, BDKRB2, SCN2B, GLUL, PRICKLE2, ACKR3, TSHZ2, ARHGAP6, SOD3, MYOM3, MYL6, NRXN1, PGM5, MAOA, BCL6B, CD207, CDC14A, CRIP1, HSPA6, SLC44A1, LPAR6, CMA1, TP53INP2, SVIP, CDH22, ADGRD1, EMX2, RNF11, DAPL1, PITPNM3, MAP1LC3C, RCSD1, ITPR2, PLCB4, C1QTNF3, IL1R1, DEPTOR, ADAM23, MYB, TNNT3, BNIPL, C7, PLEK, TCN2, GYG2, DUSP1, ZNF440, GJC2, TBXAS1, IGFBP3, XYLT1, H2AC19, NFIA, CEP15, ITGB8, KCNQ1, ZNF860, NAGK, RYR1, MALL, ACTA2, EDAR, STON2, PAX9, TET2, RNASEL, APOBR, DYNAP, SLC16A5, RERGL, S100A11, PLEKHO1, ABCB4, ITIH5, SFN, TNFRSF1B, GDPD3, SSC5D, COL6A3, EXPH5, SDCBP2, STAB1, ANK3, SORT1, EMILIN1, KRT6A, PDE6A, ANXA1, SNX31, TNS1, BRD10, F2RL2, APOBEC3A, NOS3, AKAP6, FCER1G, MPZL2, AUTS2, KLF5, HPSE, PTPN7, AIF1L, EGR2, ISM1, DHH, SPARC, DOK2, PDE3B, KRT33A, VSIG8, SYNC, CHP1, CCL24, SALL2, CYSRT1, RASSF8, RNF128, RHBG, MCF2L, CRACDL, CKMT2, SLC4A4, GSN, MMP2, MFSD1, SERPINB4, PSCA, TMOD1, HOOK3, NCKAP1L, PMVK, PMP2, PCDH12, CASZ1, FCGR2B, RXRG, EFHC2, TEX101, NOSTRIN, H2AC6, PHETA2, PERP, HSPB6, SERINC5, MYH2, FAM124A, LSAMP, CEP112, STARD5, TNFRSF11A, DPYD, SH3RF2, MMP16, CLN8, CD79B, PLXNC1, ZEB2, LDHD, ARHGAP4, FZD10, ACP5, ZNF253, SCARA3, KLF8, GRIA3, PTN, SCNN1G, DNAI3, MPZ, PCDHB4, GRAP2, IL7, CD93, CLEC2B, TF, ENG, MYEF2, RASSF10, MPDZ, GJB6, PARD6G, MMRN2, FOXE1, FCGR2A, FARP1, CCR2, ZNF703, CD86, SYNM, FLNC, MYO9A, RELCH, LRP1, SKAP1, PER2, SPRR4, RPP25, KLK7, ACE2, EPS8L1, CNTN1, BEX2, CHI3L2, C11orf21, H2AJ, CHDH, PTPN13, TANC1, FUT6, HOPX, FAM107A, POF1B, SLC2A10, DNASE1L3, BIN2, TUBB2A, ADCYAP1R1, UGT1A6, KRT19, GAS1, EHF, MAPK3, LGALS7B, DIAPH2, PLEKHA5, BAZ2B, CRYM, ADGRL2, LDOC1, SIGLEC14, LMBRD1, NEGR1, SPTLC3, SPAG17, RAB4A, FGR, RPL3L, TNNI1, NAP1L2, SLC24A3, NOVA1, UTRN, CHFR, KRCC1, PTPRCAP, DPYSL3, VIM, VILL, CHI3L1, CFD, EMP2, NR3C2, LDLRAD4, MYEOV, DDAH2, PDZD4, S100A9, VLDLR, EMP3, SPEF2, PAQR5, DSG3, CDO1, CCDC178, LGI3, FAM86B1, CNTN4, SLC7A7, CTSK, ITGA11, RCN3, APBB1IP, TREH, HECA, RASGEF1A, STAC3, SERPINB12, ESAM, KRT14, EVA1C, FLG, CPS1, EFNB2, FETUB, ACVR2A, IL10RA, TNS2, A2M, AHNAK, MAL2, RAB25, LAIR1, IL11RA, SORBS2, SH3BGRL3, GIMAP6, ZNF366, CD52, KIT, RBPMS, DCN, KLK11, SACK1B, LDB2, PKHD1L1, PCDHGA2, CNTN2, SMAD6, MTSS1, TCEA3, SGCG, GPR146, CLU, IGDCC4, RBM24, SLC6A2, MPZL3, IL2RG, SIAH3, LMO7, DBI, CD74, KLK6, BGN, NSUN7, AIF1, KDR, KITLG, F10, STS, SDR16C5, OCA2, NEXN, PLIN4, MB, ARLN, WFDC5, SERPINB1, P2RY13, CRABP2, PLBD1, ECHDC2, VIT, FOXP2, ENHO, USP2, CBR3, ASB11, ACP3, LILRA2, ZNF91, HPDL, GGTA1, PPARGC1A, SLC46A3, PELI2, PRELP, TLE4, BCAS1, ATOSA, ASB2, SLAMF8, ELF3, VAMP5, KLHL6, IRAK3, RAP2A, MFAP5, OLFML3, ECSCR, ANK2, PCDHB13, ZNF569, FGF18, CLDN5, CMKLR2, TMEM79, FBXW10B, TBC1D10C, NAALADL2, DYNLT3, FRRS1, RASL12, FXYD6, TSPYL4, SH3BGRL, ACTN3, IVL, TMTC1, ARAP2, NIPAL2, VWF, COXFA4L3, DNAJA4, CDA, DPYSL2, ZNF528, DCLK1, SMTNL2, CNTNAP2, AFF3, P2RY14, GPD1L, VSIG2, MYO5B, SPTSSB, DIP2C, PDGFRL, OSBPL6, ZNF229, WFDC12, FYB1, FRY, SHISA4, AZGP1, GPNMB, FLT1, CADM1, PDE6B, CD248, PLXDC1, PGD, AOPEP, RAET1E, LAMC3, DCP1B, DBNDD1, PDE1A, TAL1, FBXO40, HCLS1, NMRK1, LSP1, PPARG, CCDC92, S1PR4, CACNA2D1, CPEB4, WNT5A, ABI3, GPR65, CAPNS2, COL5A2, TBX1, COX7A1, IGSF3, RASAL1, NOTCH4, CCR7, C1QA, ALDH4A1, SOSTDC1, PDLIM2, CFP, CLIP3, PI16, CUBN, TSKS, SERPING1, PADI2, PLIN2, CHRDL1, SNX20, LMCD1, UBB, ADCY1, CDKN2C, DTNA, ZSCAN18, SBSN, GRID1, DPEP2, TMBIM4, CD300E, PLA2G5, KCTD21, RASD1, PLEKHG1, P2RY2, CAPN14, CALCRL, MYOC, SIT1, GLTP, ZNF521, CHST10, SCN4A, LILRA6, SPRR2D, LRRC15, HAS3, SACK1C, ERG, CD69, FAIM2, SH3YL1, DSP, PTPRN2, HRCT1, GASK1B, SIGLEC9, THBS2, VPS9D1, GPER1, ATL1, SULT2B1, HTRA3, AR, GPRASP3, FGD5, COLEC12, SPATA6, C3AR1, ECHDC3, GJC1, GSTM2, CRAT, KLHL3, SIGLEC5, DSC3, SERPINB9, MAF, SULF1, KCNK10, TNNC1, PLXNA4, IFFO2, CHIT1, MLPH, TIAM2, GRHL1, PCOLCE, ZNF433, HR, NFATC1, CD209, JUP, BICDL2, IGFBP4, MUC1, POU3F1, SORCS1, RAB44, GABRA3, ABLIM1, RASSF2, PTGER3, ALPK3, CD3D, AQP1, CITED2, ADAMTS2, CCDC69, BLNK, LILRB2, LGALS12, FRMD3, SGK1, SELENBP1, SUSD5, AGT, CASTOR1, PIK3C2B, RADIL, NXPH3, TIGIT, TJP3, SMIM5, ATP2B4, ASAP3, ABI3BP, NKPD1, PID1, SH3D19, HLA-DRB5, CLIC6, FKBP7, SERPINI1, PCDH18, DYRK1B, MMP9, SCN4B, ZNF583, PTK6, IRAG2, RNASE4, OSR1, WDFY3, ERBB3, CA12, SYK, ELMO1, SLAMF6, COL6A1, GABRB3, SRPK3, MXD1, TBX6, PRDM1, SERPINB5, LRRC4, RGS11, CYB5R2, PLN, CYP4F3, NTRK2, PPP2R5A, CHRD, KRT23, CRABP1, PLXDC2, MPEG1, SPN, LYPD3, PECAM1, BMPER, ZNF501, CLDN1, TMEM220, CEBPA, GPM6B, CDIP1, TGM3, DOCK10, KALRN, PTPRB, NDRG1, FLRT2, FOXF1, SLC7A8, HHEX, SFT2D2, MLANA, EGLN1, CPAMD8, ROBO4, ARHGEF6, MYCT1, CA2, ZG16B, FBLN2, KRT5, MN1, CNNM1, KIAA1217, SPI1, CCL2, FOXO4, RIPK3, WDR47, CORO1A, HLA-DQB1, RBM47, MGMT, HACD4, ZFP36L1, RALGPS2, NFATC2, ARHGAP44, TMEM47, CYP4X1, GLIPR2, SPOCK1, DYNC1I1, SIX2, CYP2J2, TACC1, SERPINF1, SVIL, JAKMIP3, HOXD8, SLC16A9, PRKAA2, CALM1, SEMA3D, EGLN3, ALDH6A1, RAMP2, MYL5, ARG1, UBE2J1, ICA1, DOCK11, ADH1B, CD200, FES, IL36G, SCN5A, LIMS2, MSRA, ACTG2, CXCR4, GPR173, CELF2, DGAT2, FERMT3, COPS9, DLG2, ADGRF1, MXRA8, LOXL1, NCF1, CRISPLD2, THSD7A, ZNF525, CACNA2D4, ENDOU, ZBED6, CEACAM6, SPINK5, RELN, DENND2C, GBP4, SATB1, UNC5B, SLPI, SLC1A1, PPP1R3C, TPSB2, GAN, GAREM1, NPR1, PREX2, MEF2C, SRD5A3, DIXDC1, ALOX12, TENM1, TIMP3, MSRB1, MYLK3, WIPF1, KCNN3, THBS4, NTM, DOCK4, MOCS1, NFKBIA, ID2, CD300LG, CPM, PCDHGB5, IL3RA, ITGA9, ZNF607, CTSF, ACAP3, GPC3, LRIG3, TLE2, CDHR1, CPXM2, SLAMF7, PCDHB16, COBL, HEY2, MACF1, SNRPN, CCDC3, MSR1, NPNT, SERPINB3, ARHGEF37, SLC17A7, SIPA1L2, CTLA4, DAPK1, RGS5, LYPD5, S100B, THY1, HSPA12B, CLIC2, TRPC6, CLEC3B, PROX1, PEG3, GJA4, PCDHGA12, INKA1, ZNF853, SLC47A2, ARHGEF15, AJAP1, PLA2G4D, PAQR8, GLB1L2, RGPD1, MYH11, PLA2R1, KRT16, MAP3K7CL, IGFL2, FMOD, OCLN, COXFA4L2, SH3BGRL2, TMEM117, GAB1, NDRG4, CDK19, JAKMIP1, TMEM132B, RIPOR2, CXCL17, TMOD4, MASP1, EPHA4, SSBP3, TTN, EVPL, HERC3, HRC, RHBDL2, SYT8, LRRCC1, PLEKHN1, PGBD5, GPRASP1, PCDHB12, LYZ, DTX1, TBX15, TLR5, HSPB1, HSPB2, EYA1, CCDC159, HLA-DPA1, TPPP, LRRN3, ADGRF4, ARHGAP25, NELL2, CYP7B1, UCHL1, MLLT11, FABP4, HLA-DMA, CPEB2, TLR7, ZFP82, CCL8, PKP1, SLC6A14, TNFSF13B, ZNF439, RRAGD, KPRP, MLF1, NRXN2, TESPA1, CD14, TGFBR3, NCAM1, REEP1, ADGRG2, C3orf70, ITK, EDNRA, PRLR, RABGAP1L, TIAM1, SSPN, INS-IGF2, KLHL4, LNPEP, TRO, ZNF347, PPP1R9A, CD27, PDCD1, NIPAL1, FHIP1A, RAET1G, TGM5, IL1R2, ZNF268, SYNPO2L, MYD88, GSTM3, MGAT3, N4BP3, GFRA2, HLA-DPB1, CAVIN2, FADS6, FAM135A, ANGPT2, SOX2, RAMP3, NEB, SAMSN1, P2RY8, ZNF182, PDZK1IP1, KAT2B, MEI1, TNFRSF18, GPRC5B, PMP22, ABCC6, GAB3, VAV3, FAM180B, SEMA3G, RASSF5, TMEM176B, TNNI2, IDH2, PRKAR2B, CDH6, GRIK3, PPP1R14A, CMYA5, RASGRP1, WNT2B, RGS1, ARHGAP31, DUOXA1, DNAJB1, NCCRP1, EDNRB, PDE4B, SLC26A9, GAMT, SCNN1B, INSYN1, STOX2, SCARF1, MBNL3, SLC22A3, RHOV, DNM1, SLC40A1, CXCL10, PCDHGA6, COL4A3, GALNT16, BNC2, CYP2F1, NF2, IPCEF1, RP2, HS3ST3B1, UBASH3A, PDLIM3, RAB37, APP, RNF125, GRHL3, SLC38A5, CILK1, CD48, CGNL1, NES, COL4A4, KLHDC8A, LPAR1, RAPGEF4, PRR15L, UBE2QL1, RNF180, FAABTP, LY75, ITGB2, CNTFR, MAB21L4, UBL3, E2F2, DIPK2B, IGSF6, TENM4, ATP8A1, CD300A, HBA1, CSRNP3, PERM1, MAB21L3, CSF2RA, FKBP5, PCDHGC3, SNX16, STX19, ACADS, ZNF85, CP, CTSS, OSTF1, LRFN5, HEPHL1, MANSC1, S100A14, COLGALT2, NPR2, TEF, LUZP2, KREMEN1, MMP24OS, DDR2, GJA5, PNMA2, GPX3, GPX2, EMCN, CIART, DUSP19, HSPA1B, EDIL3, CD79A, FLVCR2, MYO1G, TMPRSS11E, SFRP5, CA13, ACAA2, SOX21, ECM1, ELN, TCAF2, SFRP2, ARHGAP24, MINDY1, HLA-DOA, GCNT3, TMPRSS11B, KRT4, HPGDS, PTGS1, VSIG10L, TMPRSS11F, MFAP4, PRIMA1, FAM131A, IRX6, HAL, CNRIP1, SLC7A2, BEX4, HECW2, PHYHIP, HAS2, SPAG16, ANPEP, ATP6V0A4, FBLN5, RC3H1, KHDRBS3, CACNA1H, EPHB1, CYTIP, ZNF566, GLCE, CLIC5, RNF157, PDGFRB, UCP2, IKZF2, HCK, LAMA4, SLC2A5, PTPRZ1, ST6GALNAC1, SLURP1, TMEM178B, ZDHHC15, EPHB3, GNG2, SNTA1, FAM25A, SLC6A4, QPCT, HLA-DRB1, NPPC, NFIX, ICAM2, BMP2K, CST7, MAP3K1, CCM2L, PRKG1, EIF4EBP3, P4HA3, ANGPTL2, GPIHBP1, TCIM, STC1, MDFIC, KIAA0232, CSRP3, SYNE2
Column: 41598_2019_44143_MOESM4_ESM.xls-Sheet1-Unnamed_40
Caption: Dataset 3

Genes (722): PGGHG, BTAF1, WARS1, IL24, NEK2, CCDC68, ADAM12, CFAP251, LOXL2, NFE2, B3GNT3, LAPTM4B, KRT34, HOXC10, MYOF, DEPDC1B, SLC29A2, L1CAM, TMEM267, CCNB1, JPH2, ALDH1L2, CCDC9B, NUP210, REPS2, KRT33B, ELFN2, RTP4, ARHGAP40, OXTR, VILL, PILRB, RPL39L, KIF2C, NCAPG, FOLR1, ANKUB1, ALPP, OSBP2, CKS2, HOXC6, SEMA7A, WNT10A, IGF2BP3, SPAG5, TAF1D, HOXB3, KRT18, TMEM132A, CENPN, NGFR, FRAS1, KLK5, POFUT2, FAT3, NICOL1, CENPA, ANO9, TARS1, POC5, E2F7, ECT2, ETV4, CTNNAL1, ACP7, PLAAT4, SEMA4F, GPRC5A, FAM169A, C16orf54, MST1R, HOXA1, ANLN, LCN2, CDC42EP3, ST6GALNAC2, NUF2, GSDME, SPATA17, MELK, TINAGL1, SLC7A5, LIMA1, SLC4A3, NABP1, OXCT2, VGLL3, GPR176, ISG15, KIF15, SRPX2, TMEM171, DOCK5, LGALS1, MTHFD2, HMGA2, IL11, PANX2, CHST6, SLC39A8, MB21D2, CHTF18, ST6GALNAC5, ITGA3, PCTP, CFAP119, FAM111A, C11orf68, CTH, CCNB2, ICAM5, TLR6, SMURF2, C1QTNF6, EIF4EBP1, NCEH1, ASS1, CTXN1, NDUFC2-KCTD14, CFAP300, DEPDC1, MICA, TRABD2A, NFE2L3, NEMP1, TLE1, SLC1A5, ITPR3, GANAB, RGS3, PLAAT3, PABPC1L, PCSK9, PYCR1, CD274, GCNT1, SHMT2, TMEM51, CIT, RCN1, NTN4, ALDH1A3, SH3KBP1, SYT14, HEATR6, PSAT1, TFAP2A, LRRC10B, PIP5KL1, ARMH1, CEP72, HMGA1, TMC5, GLB1, HEXB, PLOD2, RNASEH2A, SLC35F3, MICB, SNAPC1, DUSP10, INHA, C21orf58, PRELID3A, ABCA7, TOP2A, MTBP, SACK1E, APOBEC3B, FXYD5, KRT8, CEP192, EME1, PADI3, SNCG, PROSER2, ACP6, LARP6, RUMY1, SCRN1, NAT9, FAM20C, GDA, PRDM8, EXOC3L4, ALDH3B1, GTSE1, IGFBP3, GPR39, PPP1R26, ADAMTS6, SERPINH1, PSMB10, TNFSF15, MMP15, CHPF, CDCA8, FADS3, SLC2A12, INPPL1, ADAP1, RAB32, STRIP2, GUCA1B, LRFN4, CDH3, MYO16, UBXN11, ADAMTSL4, GRIN2D, CDKN2A, TM4SF19, GAS2L3, SEZ6L2, RAD51AP1, CD22, BDNF, MARCKSL1, KLHL5, SLC75A1, TMEM53, MACC1, NTF4, C6orf141, ARHGAP8, ARHGAP11A, GLYCTK, RAB42, AARS1, SPAG4, FBN2, CCDC57, PLAU, CEP126, GIPR, CDC20, AJUBA, MAP4K2, ANKRD13A, SLC16A5, PAWR, TGM2, FHAD1, DLGAP5, CCDC18, DENND3, CLMN, LRATD2, STARD13, FANCD2, CEP152, PCSK4, KRT7, TTK, BIRC2, TSPAN1, RPSA2, CENPH, DBF4B, GDF15, PTPRJ, FAM3C, GSDMB, SAXO4, CENPE, CDT1, ARPC4-TTLL3, FOXA1, BNIP5, MMP17, PPT1, TMEM139, MUC4, ABCA2, AK7, TRAF4, ATP8A2, DIAPH3, LAMA5, PTTG1IP, CENPV, CARD10, TGFBI, GATA6, CLDN7, MAPK10, ERFE, ABCC3, COX6B2, ACY1, FAM181B, ADAM9, ASNS, HOXB7, DDX60L, CEP78, THEMIS2, TESMIN, OSBPL7, SH2D5, PLAT, MAPK8IP3, DNAH5, SEMA3A, ANKRD36, NEURL1, BEND7, GPR158, PLAG1, TOR4A, ATP2C2, KCNN4, SYTL3, GOLM1, IRX2, NPIPB3, CCDC14, FUT8, PXYLP1, ENOSF1, LEMD1, SULT1E1, LENG8, SLC3A2, AURKB, FAM167A, PROCA1, MUC2, NMNAT2, SLC13A3, MRPS30, HROB, FOXC1, GAD1, F3, WFDC2, DUSP4, COL4A5, OGT, FZD2, TMEM156, ALCAM, SPDL1, STX1A, SMOC1, SPEG, TNFSF11, INHBB, RP1L1, CARS1, KIF20A, CHCHD6, KIF18B, CFB, COL13A1, ITGB4, SLC9A7, TRIO, HEXIM2, METRN, MC1R, NUP155, AGRN, BCAS1, MDK, LURAP1L, PAX6, MKI67, GBP3, LY6E, MUC20, CDCA3, HSH2D, CEP55, POU5F1B, MTFR2, SYTL2, AURKA, KIF14, HMMR, FBXO2, MOK, CDC25C, KMT5C, FRMD5, PLAAT2, NAT14, RAG1, ADM2, GRAMD2B, ADAM8, PIWIL2, SLFN13, LAMA1, HTR1D, PTK7, MEAK7, PRG2, LIF, KRT80, RAB43, SEC14L2, CNTNAP3, SAA2, CDK15, KLHDC4, TRAIP, RPS6KL1, IDO1, ARMC9, ARRDC4, ARHGAP29, COL9A2, RAB26, ADGRF1, PIGL, B4GALNT4, CYBA, SLC4A5, BID, PTPRU, PDP1, TUBB3, LAMA4, CRACR2A, DKK1, CENPF, HEMK1, DHCR7, KDELR3, HSD11B1, LASP1, TPBG, PIGR, ADAM19, KRT86, HOXB6, GGACT, SPIRE2, SPOCD1, PLOD3, FAM171B, CCNB1IP1, SUSD2, ANKRD36B, TRIB3, KRT81, ASPM, DDIT3, PKN1, WDR97, DOK7, DCUN1D5, OSGIN2, INPP4B, NDC80, ENC1, MTRR, FLNB, ZFYVE27, CPAP, TPX2, P2RY6, SIX1, TNFAIP2, CPZ, ARHGEF39, SLC26A6, TMEM44, EVA1A, MTHFD1L, TCIRG1, PLK1, MYEOV, METTL27, LOXL4, TUBE1, PTPRH, SIX4, TRPM2, KIF4A, IRX4, MGAT5B, GRAMD2A, CPNE7, B3GNT7, CREBZF, RIPK2, LIPG, ERCC2, SIGIRR, MNMIP1, ZNF354A, FRMD3, ZNHIT2, ZNF618, TGFB2, SNAPC4, MNAT1, AXL, PVR, ADAMTS14, SLC52A1, RUMY4, SMPDL3B, NEK6, PKD1L2, TBC1D3H, PLEKHH2, PCK2, AIM2, CDC6, SH3TC2, KYNU, LAMA3, MUC16, PIMREG, FST, ANKRD10, DNAH11, ZNF621, ZNF281, BIRC5, SLC2A6, TSPAN15, MELTF, S100P, STRA6, C5orf34, ZNF341, RICTOR, POC1A, DCBLD2, MTMR11, IL23A, SPIRE1, BHLHE41, SDSL, FBXL2, MT2A, DAP, SPINDOC, DNAJC6, SPATA33, GALNT5, SCCPDH, MISP, CRACR2B, ATP6V1B1, PNPLA3, CCNJL, TG, ERP27, SLC6A15, SLC67A1, FGD3, CCT5, UBE2C, EXD3, TRIP13, PLEKHA6, GFI1, WDR27, CDKN3, DNAH14, RUNX2, KRT19, RNF215, LY6K, UBE2S, ZNF827, NLRP3, COL9A3, CDH2, CAPN12, MORN4, GJB4, SYTL4, IER5L, RASGEF1A, BIRC3, CCND2, MAG, ABCD1, LGALS3BP, ANKDD1B, BUB1, WDR54, MUSK, KNSTRN, KIFC1, RNF213, PHGDH, DTX4, BCL2L12, CCDC24, DNMT3B, GJC1, TBC1D3, VNN1, KIF7, RUMY2, PTPDC1, CHKA, LAMC2, CCDC82, KYAT1, DMBT1, ACOT1, DSG2, RHOF, ZNF488, MSLN, LAMB1, LSR, CCNA2, LAMB3, SRGAP3, ARVCF, OSMR, HRK, LTBP3, BCAT1, HOXA10, CCNO, ICAM1, MAPK15, HOXA5, PTGES, SEMA3B, ABHD11, FASTKD3, KIF23, RHOBTB3, RNF207, DAPK1, TMEM123, LETMD1, EPCAM, TK1, FYB1, UBXN10, FDFT1, HJURP, SLC16A3, INHBA, ADAT2, COL4A6, NXNL2, ZNG1E, DPH7, GALNT6, FADS1, ZFAND1, PSG4, NUP62CL, HDAC9, AP2B1, PIF1, ZDHHC7, ZNF169, RHPN1, AUNIP, OLR1, STC2, COTL1, IFIT2, TROAP, SHANK2, HAGHL, NKX1-2, CKAP2L, RAB17, CFAP263, NKX2-1, PDGFB, TMEM178A, XRCC3, FANCA, IGF2BP2, PSMC3IP, RECQL4, KIF18A, CDCA2, FOLR3, PRCD, HID1, PTTG1, HAP1, RHPN2, PRR11, CAMK2N1, RIMS2, PSTPIP2, UGGT2, RARRES1, RTN4R, GATA3, ZNF789, XDH, MESP1, SEL1L3, ADA, SPECC1, IQGAP3, ARL14, DNHD1, CERCAM, RAI14, RASGRF1, UBE2T, B4GALT4, RGPD1, PLK2, MED10, BCAR3, ARFGEF3, CDCA5, SKA3, RAC2, CLDN4, WASHC1
Column: 41598_2019_44143_MOESM4_ESM.xls-Sheet1-Unnamed_48
Caption: Dataset 3

Paper: PMC6547758 (part 3 of 6)
